Paper: PMC12422824 (part 6 of 6)
Source: Rummagene, which extracts columns of genes from supplementary tables. Genes are given as human symbols even where the study used another organism, and not in the table's order.

Column: aging-17-8-206292-s008.xls-Table_S7-Unnamed_9
Genes (1073): AARS1 ABCA1 ABCB6 ABCC1 ABCC4 ABCE1 ABI1 ACADVL ACAN ACE ACLY ACO1 ACO2 ACOT7 ACP2 ACSL4 ACTA1 ACTC1 ACTG1 ACTN4 ACTR1A ACTR1B ACTR2 ACTR3 ADAM10 ADAM9 ADAMTS12 ADD3 ADH5 ADK AFP AGRN AHCY AHNAK AIMP2 AKAP12 AKR1B1 AKR1C2 AKR7A2 ALDH16A1 ALDH1L1 ALDH3A1 ALDH7A1 ALDH9A1 ALDOA ALDOB ALDOC ALOX12B AMPD3 AMY1B ANGPTL2 ANKFY1 ANTXR1 ANXA11 ANXA3 ANXA4 ANXA5 ANXA7 AOC1 AP1B1 AP1G1 AP1M1 AP2A1 AP2B1 AP2M1 AP2S1 AP3B1 AP3D1 APEH APOM APRT ARCN1 ARF3 ARF4 ARG1 ARHGAP1 ARHGDIA ARL6IP5 ARL8A ARL8B ARMC8 ARPC1B ARPC2 ARPC3 ARPC4 ASNS ASS1 ATIC ATL3 ATP1B3 ATP2A2 ATP2B1 ATP2B4 ATP5F1A ATP6AP1 ATP6V0D1 ATP6V1A ATP6V1B2 ATP6V1C1 ATP6V1E1 ATP6V1G1 ATP6V1H ATRN B4GAT1 BAG2 BAG6 BASP1 BCAP31 BCAT1 BDKRB2 BLMH BLVRB BMP2 BROX BSG BUB3 BZW1 C7 C8B CACNA2D1 CAD CALD1 CALHM5 CALM1 CALML3 CALR CALU CAND1 CANX CAP1 CAPZA1 CAPZA2 CAPZB CARM1 CAV1 CAV2 CAVIN1 CAVIN3 CCAR2 CCDC22 CCT2 CCT3 CCT4 CCT6A CCT7 CCT8 CD109 CD248 CD276 CD44 CD81 CD82 CD9 CDC37 CDCP1 CDH13 CDH6 CFB CFH CFL2 CHMP2A CHP1 CKAP4 CLCN7 CLDN1 CLIC1 CLIC4 CLIP1 CLSTN1 CLTC CNDP2 CNN2 CNP CNTN1 COL12A1 COL14A1 COL16A1 COL1A2 COL3A1 COL4A1 COL4A2 COL5A1 COL5A2 COL6A1 COL6A2 COL7A1 COLGALT1 COMMD3 COMP COMT COPA COPB1 COPB2 COPG1 COPS3 COPS4 COPS5 COPS6 COPS7A COPZ1 CORO1A CORO1B CORO1C CORO2B CPNE3 CRTAP CS CSE1L CSPG4 CSRP1 CSTA CTHRC1 CTNNA1 CTNNB1 CTNND1 CTPS1 CTSC CYB5B CYFIP1 DARS1 DBN1 DCTN1 DCTN3 DCTN4 DDAH2 DDB1 DDOST DDR2 DDX1 DDX17 DDX19A DDX39A DDX3X DDX5 DDX6 DECR1 DHX15 DIAPH1 DLST DNAJA2 DNAJC13 DNASE1L1 DNM1L DNM2 DNPEP DOCK7 DPP4 DPP9 DPYSL2 DSC3 DSG1 DSTN DYNC1H1 DYNC1I2 DYNC1LI1 DYNC1LI2 DYNLL1 ECM1 ECPAS EDIL3 EDNRB EEA1 EEF1A1 EEF1D EEF1E1 EEF1G EEF2 EFEMP2 EFTUD2 EHD1 EHD2 EHD3 EIF2AK2 EIF2B3 EIF2S1 EIF2S3 EIF3A EIF3B EIF3CL EIF3D EIF3E EIF3F EIF3I EIF3L EIF3M EIF4A1 EIF4A2 EIF4G2 ELOB ELP3 EMILIN1 ENG ENO1 EPB41L2 EPB41L3 EPHX1 EPPK1 EPRS1 ERAP1 ERGIC1 ERO1A ERP44 ESD ESYT1 ESYT2 ETF1 EVA1B EXOC4 EXOC7 EXT1 EXT2 EXTL2 EZR F2R FAM114A1 FAM120A FAP FARP1 FARSA FARSB FAT1 FAT4 FBLN1 FBN1 FBN2 FERMT2 FERMT3 FHL2 FKBP10 FKBP1A FLII FLNB FLNC FLOT1 FLOT2 FLT1 FMOD FN3K FSCN1 FSTL1 FTH1 FZD7 G6PD GALC GALK1 GALNS GALNT5 GANAB GARS1 GAS6 GBA1 GBE1 GBF1 GCLC GCN1 GDI1 GET3 GFPT1 GGCT GGH GIPC1 GJA1 GLB1 GLG1 GLIPR2 GLMP GLRX3 GMPPB GNA11 GNA13 GNAI1 GNAI2 GNAQ GNAS GNB1 GNB2 GOLGA7 GOLT1B GPRC5B GPS1 GPX1 GPX3 GREM1 GSDMA GSDME GSN GSPT1 GSR GSTM2 GSTM3 GYG1 GYS1 H1-5 H2AC11 H2AC21 H2AZ1 H2BC11 H2BC12 H4C1 HADHA HADHB HAL HAPLN3 HBA1 HBE1 HDAC1 HEBP1 HEG1 HERC4 HEXA HEXB HGFAC HGS HGSNAT HLA-B HLA-C HM13 HMCN1 HMGA2 HNRNPA1 HNRNPA3 HNRNPC HNRNPD HNRNPH1 HNRNPH3 HNRNPK HNRNPL HNRNPR HNRNPU HNRNPUL2 HP1BP3 HPCAL1 HPD HSD17B12 HSD17B4 HSP90AA1 HSP90B1 HSPA2 HSPA4 HSPA5 HSPA8 HSPA9 HSPB1 HSPB6 HSPD1 HSPE1 HSPG2 HSPH1 HTRA1 HUWE1 HYOU1 IARS1 ICAM1 IDH1 IDH2 IGF2BP1 IGF2BP2 IGF2R IGFBP3 IGSF8 IL1RAP IL6ST ILF2 IMPDH2 IPO4 IPO5 IPO7 IQGAP1 IST1 ITCH ITGA1 ITGA3 ITGA4 ITGA5 ITGA6 ITGB3 ITIH2 ITIH3 ITM2C JAK1 KARS1 KCTD12 KDELR1 KIF5B KLC1 KPLCE KPNB1 KRAS KRT13 KRT16 KRT17 KRT19 KRT31 KRT33A KRT33B KRT6B KRT78 KRT80 KRT84 KTN1 LAMA2 LAMA4 LAMA5 LAMB2 LAMP1 LAMP2 LAMTOR1 LAPTM4A LARS1 LDHA LIMS1 LMAN1 LMNA LOC102724594 LOX LOXL2 LPAR1 LRP10 LRRC17 LRRC47 LRRC59 LSS LTBP1 LTBP2 MACF1 MACROH2A1 MAMDC2 MAN2A1 MAN2B1 MAN2B2 MANBA MAP1A MAP1B MAP4 MAP4K4 MARCKS MARCKSL1 MARS1 MAT1A MCAM MDH2 MEAK7 MGAT1 MGAT2 MGAT5 MGLL MICAL1 MME MMP14 MMP2 MMS19 MON2 MPST MPZL1 MRC2 MSN MUC1 MVB12A MVP MXRA5 MXRA8 MYADM MYDGF MYH10 MYL12B MYL6 MYL9 MYLK MYO1B MYO1C MYO1E MYOF NAGLU NANS NAP1L1 NAP1L4 NAPA NARS1 NCAM1 NCCRP1 NCKAP1 NCSTN NDFIP1 NDRG1 NEDD4 NEK7 NES NIBAN1 NIBAN2 NID1 NID2 NME1 NNMT NONO NOTCH2 NPEPPS NPM1 NPTN NPTX1 NRAS NRP1 NRP2 NT5E NUCB2 NUMA1 OGN OLA1 ORM1 OTUB1 OXSR1 P3H1 P3H4 P4HA1 P4HA2 P4HB PA2G4 PABPC1 PAFAH1B1 PAPSS2 PARP4 PARVB PBXIP1 PCBP2 PCDH18 PCDHGC3 PCK2 PDCD6 PDCD6IP PDE5A PDGFRA PDGFRB PDIA3 PDIA4 PDIA6 PDLIM1 PEPD PFDN2 PFKL PFKM PFN1 PFN2 PGAM1 PGLS PGM1 PGM3 PGRMC1 PHGDH PI4K2A PI4KA PICALM PKM PKP1 PLD1 PLEC PLEKHO2 PLIN3 PLOD1 PLOD2 PLOD3 PLPP1 PLPP3 PLS3 PLSCR1 PLSCR3 PLTP PLXDC2 POFUT2 PPA1 PPIB PPP1CC PPP1R7 PPP2CA PPP2R1A PPP2R2A PPP3CB PRAF2 PRDX2 PRDX3 PRDX4 PRDX5 PRDX6 PRG4 PRKAA1 PRKACB PRKAR1A PRKAR2A PRKCSH PRKDC PRMT1 PRMT5 PROS1 PRPF19 PRPS1 PRSS23 PRSS3 PSAP PSAT1 PSEN1 PSG4 PSMA1 PSMA3 PSMA5 PSMA6 PSMA7 PSMB2 PSMB3 PSMB4 PSMB5 PSMB7 PSMB8 PSMC1 PSMC2 PSMC3 PSMC4 PSMC5 PSMC6 PSMD1 PSMD11 PSMD12 PSMD13 PSMD14 PSMD2 PSMD3 PSMD4 PSMD5 PSMD6 PSMD8 PSME2 PTBP1 PTGS1 PTK7 PTPRF PTPRG PTTG1IP PTX3 PYGB QARS1 RAB10 RAB11B RAB13 RAB18 RAB1A RAB1B RAB21 RAB23 RAB2A RAB32 RAB34 RAB35 RAB3B RAB5A RAB5B RAB6A RAB7A RAB8A RAC1 RAC2 RACK1 RAD50 RALB RALY RAN RANBP1 RAP1B RAP1GDS1 RAP2B RARS1 RASA1 RBMX RCN1 RDX RECK REEP5 RFTN1 RHOC RNH1 RO60 RP2 RPL10 RPL10A RPL11 RPL12 RPL13 RPL13A RPL14 RPL15 RPL17 RPL18A RPL19 RPL21 RPL22 RPL23 RPL23A RPL24 RPL26 RPL27 RPL27A RPL28 RPL3 RPL30 RPL31 RPL32 RPL34 RPL35A RPL36 RPL38 RPL4 RPL5 RPL6 RPL7 RPL7A RPL8 RPL9 RPLP0 RPLP1 RPLP2 RPN1 RPN2 RPS10 RPS11 RPS12 RPS13 RPS14 RPS15A RPS16 RPS17 RPS18 RPS2 RPS20 RPS23 RPS24 RPS25 RPS26 RPS27A RPS27L RPS28 RPS3 RPS5 RPS6 RPS6KA3 RPS7 RPS8 RPS9 RPSA RRAGA RRAGC RRAS RRAS2 RRBP1 RTCB RTN3 RTN4 RTRAF RUVBL1 RUVBL2 S100A10 S100A13 S100A16 S100A6 S100A8 SAR1A SARS1 SCAMP3 SCRIB SCRN1 SDC4 SDCBP SEC22B SEC23A SEC23IP SEC31A SEMA3A SEMA5A SEPTIN11 SEPTIN2 SEPTIN7 SEPTIN9 SERBP1 SERINC3 SERPINB1 SERPINB3 SERPINB5 SERPINB6 SERPIND1 SERPINE1 SERPINE2 SERPINH1 SF3B1 SFN SFPQ SH3BGRL SH3BP4 SHMT2 SKIC3 SKIC8 SLC12A4 SLC12A9 SLC15A4 SLC16A1 SLC16A2 SLC17A5 SLC1A4 SLC1A5 SLC25A6 SLC38A2 SLC39A10 SLC39A14 SLC3A2 SLC44A1 SLC44A2 SLC4A4 SLC52A2 SLC7A1 SLC7A5 SMURF1 SMURF2 SNAP23 SND1 SNRNP200 SNRPB SNRPD1 SNRPD3 SNX17 SNX18 SNX3 SNX6 SNX9 SPNS1 SPON2 SPTAN1 SPTBN1 SQSTM1 SRI SRM SRP68 SRP72 SRPX SRSF3 ST13 STAM STC2 STEAP3 STK24 STOM STRAP STX12 STX4 STX7 STX8 STXBP3 SURF4 SYNCRIP TAGLN TAGLN2 TARS1 TBCD TCIRG1 TCP1 TFG TGFB1I1 TGFBR2 TGM1 TGM2 THBS2 THBS3 THY1 TIMP3 TLN1 TM7SF3 TM9SF2 TM9SF3 TMBIM1 TMED2 TMED7 TMED9 TMEM106B TMEM179B TMEM59 TMX1 TNFSF4 TNPO1 TOM1 TOP1 TPBG TPD52L2 TPM1 TPM3 TPM4 TPP2 TPR TRHDE TRIM28 TRIO TRPA1 TSG101 TSPAN14 TSPAN3 TSPAN4 TSPAN6 TTYH3 TUBA1A TUBA1C TUBA4A TUBB TUBB1 TUBB2A TUBB3 TUBB4B TUBB6 TUFM TWF2 TXN UAP1 UBA1 UBA6 UBE2L3 UBE3C UBR4 UFL1 UGDH UGGT1 UGP2 UNC45A UPF1 USO1 USP14 USP15 USP5 USP9X UXS1 VAC14 VAMP3 VAMP7 VARS1 VASN VAT1 VCAN VCL VDAC1 VDAC2 VDAC3 VIM VNN1 VNN2 VPS16 VPS18 VPS28 VPS35 VPS37B VPS41 VPS4B VTA1 VTI1B VWA5A WARS1 WASHC4 WASHC5 WDFY1 WDR1 WDR77 WLS WNT5A WNT5B XPNPEP1 XPO1 XPO7 XPOT YARS1 YBX1 YKT6 YWHAE YWHAG ZDHHC5

Column: aging-17-8-206292-s008.xls-Table_S7-Unnamed_17
Genes (13): AMBP APOA1 APOL1 DEFA1 F10 HP HPR HPX KNG1 MBL2 PIGR SERPINA1 VWF

Column: aging-17-8-206292-s008.xls-Table_S7-Unnamed_21
Genes (213): A2M ADAMTS13 ADSS2 AK1 AKR1A1 ALCAM ANXA1 ANXA2 ANXA6 AP2A2 APLP2 APMAP APOB ARF6 ARL3 ASAH1 ASPH ATG7 ATP5F1B BGN BLVRA C3 C4A C5 CAMK2D CAPN1 CAPN2 CAPNS1 CAT CBR1 CCT5 CD55 CD59 CD63 CDC42 CDSN CFL1 CKB CKM CLEC11A CLU COL15A1 COL18A1 COL1A1 COL6A3 COPS2 COTL1 CPNE1 CRK CSF1 CSNK2A1 CSTB CTSA CTSB CTSD CTSF CYB5R3 DCN DCTN2 DHX9 DKK3 DPYSL3 ECE1 EEF1B2 EFEMP1 EFNB1 EGFR EHD4 EIF2B1 EIF4A3 EIF5A ENO2 EPHA2 EPHB2 F3 FAS FASN FGA FGB FGG FLNA FN1 FST GABARAPL2 GALNT2 GAPDH GC GDF15 GDI2 GNAI3 GNS GOT1 GPC1 GPC6 GPI GPNMB GRN GSTO1 GSTP1 H1-2 HGF HNRNPA2B1 HNRNPM HSP90AB1 HSPA1A IGFBP5 IGFBP7 ILF3 ITGAV ITGB1 ITGB5 ITIH4 LAMA1 LAMB1 LAMC1 LDHB LGALS1 LGALS3 LMAN2 LRP1 LTF M6PR MAPK1 MAPK3 MASP1 MDH1 MFAP4 MFGE8 MMP1 MTHFD1 NACA NAGK NAMPT NECTIN2 NMT1 NPC2 NSF NUCLEOLIN PABPC4 PAFAH1B2 PAICS PAPPA PARK7 PARVA PCBP1 PCOLCE PDXK PEBP1 PGD PGK1 PGRMC2 PLAT PLAU PLD3 PLXNB2 POSTN PPIA PRCP PRDX1 PRKAG1 PRPSAP1 PSMA2 PSMA4 PSMD7 PSME1 PYGL QSOX1 RAB5C RAD23B RARRES1 RBP4 RECQL RHOA RHOG RNPEP ROCK2 RPS3A RPS4X RRM1 S100A11 SCARB2 SEC13 SERPINF2 SFRP1 SKP1 SOD2 SPARC STAT1 STC1 STIP1 TGFB1 TGFBI THBS1 THBS4 TIMP1 TIMP2 TKT TMED10 TNFRSF10B TNFRSF11B TOLLIP TPI1 TSN TXNDC5 TXNIP TXNRD1 UCHL1 VAPA VTN YWHAB YWHAH YWHAQ YWHAZ

Column: aging-17-8-206292-s008.xls-Table_S7-Unnamed_25
Genes (36): ACTN1 ANPEP APP C1R C1S CP DERA F5 GMPPA HBD HLA-A HRNR ILK ITGA2 KRT2 KRT5 KRT6A KRT86 LAP3 LASP1 LGALS3BP MYH9 NUCB1 PCYOX1 PFKP PXDN RAB14 RELN RPL18 RSU1 SERPINA7 SERPINF1 SSC5D TFRC TTR VCP
